Paper: PMC5272797
Gene lists read by software from the paper's tables and supplementary files (Rummagene). Names were converted to human gene symbols, whatever the organism studied; row order is not kept.

Column: v1.xml-Table_5-Kinase
Genes (13): ABL1 ACVR1B CDK5 CHEK2 EPHB4 FGFR1 FLT3 JAK2 KIT MAPK1 MAPK8 PLK1 TEK
